Paper: PMC11255517
Source: Rummagene, which extracts columns of genes from supplementary tables. Genes are given as human symbols even where the study used another organism, and not in the table's order.

Column: main.nxml-Table_2-Gene_methylation_markers
Genes (7): CDKN2A, CDO1, CEP250, EVL, HES1, MLH1, WNT5A

Column: mmc1.docx-2-Gene
Genes (89): ADAMTS5, ALX4, APC, APC2, AXIN2, BDNF, BEND5, BIN3, BMP2, BNIP3, CBS, CD109, CDH13, CDO1, CDX2, CEP250, CHFR, CHODL, CHST10, DACT2, DIRAS1, DKK1, DSC3, EGFR, EPAS1, EPDR1, ERCC1, EVL, FBLN1, FBN1, FIGN, FOXG1, GAS7, GDNF, GFRA1, HCN4, HES1, HIC1, HOPX, HPSE2, HSPA1A, HSPA9, HTRA3, ID4, IGFBP3, LGR5, LMX1A, MAL, MAPT, MGMT, MLH1, MYOD1, NEUROG1, NKX6-1, NRIP3, PCDH10, PITX2, POLK, PTGER4, RAB21, RAI2, RASGRF1, RELN, RET, RETREG1, RIMS2, RUNX3, SFRP1, SFRP2, SHISA3, SLFN11, SOCS1, SPARC, STAC2, SUMF2, TBX5, TFAP2E, TMEM176A, TNFRSF10C, TNPO3, TSHZ3, UNC5A, UNC5C, UNC5D, WIF1, WNT5A, ZEB1, ZNF331, ZNF43

Column: mmc1.docx-5-Gene
Genes (154): ACOX2, ADAMTS5, ADAP1, AIFM3, ALX4, ANAPC1, APAF1, APC, APC2, APCDD1, ARHGDIB, ASCL2, AXIN2, BARHL2, BCL2, BCL2L11, BDNF, BEND5, BIN3, BMP2, BMP3, BNIP3, CABLES2, CBS, CD109, CD274, CD40, CDKN2B, CDO1, CDX2, CEP250, CHFR, CHST10, CPNE8, CSF2, DACT2, DIRAS1, DIS3L2, DKK1, DLX1, DOT1L, DSC3, EFEMP1, EGFR, EN2, EPAS1, EPB41L3, EPDR1, ERAS, ERCC1, ESRRG, EVL, FBLN1, FBN1, FGD1, FGR, FIGN, FLNC, FOXG1, FZD8, GAMT, GAS7, GDNF, GFRA1, HCN4, HES1, HIC1, HOPX, HOXB2, HPSE2, HSPA1A, HSPA9, HTRA3, ID4, IFITM2, IGFBP3, JAM2, KISS1, KLC4, LGR5, LMX1A, LRRC2, MAL, MAPT, MGMT, MLH1, MSX1, MYOD1, NDRG4, NKX6-1, NR0B2, NRIP3, OAF, PCDH10, PDX1, PITX2, PLA2G2A, PLAAT4, POLK, POMC, PPP1R42, PRDM6, PRKAA2, PTGER4, RAB21, RAI2, RARB, RASGRF1, RASSF1, RELN, RET, RETREG1, RIMS2, RNF220, RUBCNL, RUNX3, SFRP1, SFRP2, SHISA3, SLC20A2, SLC22A11, SLFN11, SLIT2, SOCS1, SOX1, SPARC, ST6GALNAC5, STAC2, SUMF2, SYK, SYNPO2, TAF4, TAGLN, TBX5, TFAP2E, TMEM150B, TMEM176A, TMEM88, TMIE, TNFRSF10C, TNPO3, TOGARAM1, TP53, TSHZ3, UCHL1, UNC5A, UNC5C, UNC5D, WIF1, WNT5A, ZEB1, ZNF177, ZNF331, ZNF43

Column: mmc1.docx-7-Gene
Genes (148): ACOX2, ADAMTS5, AIFM3, ALX4, ANAPC1, APAF1, APC, APC2, APCDD1, ARHGDIB, ASCL2, AXIN2, BARHL2, BCL2, BCL2L11, BDNF, BEND5, BIN3, BMP2, BMP3, BNIP3, CABLES2, CBS, CD109, CD40, CDKN2B, CDO1, CDX2, CEP250, CHFR, CHST10, CPNE8, CSF2, DACT2, DIRAS1, DIS3L2, DKK1, DLX1, DOT1L, DSC3, EFEMP1, EGFR, EN2, EPAS1, EPDR1, ERAS, ERCC1, ESRRG, EVL, FBLN1, FBN1, FGD1, FGR, FIGN, FLNC, FOXG1, FZD8, GAMT, GAS7, GDNF, GFRA1, HCN4, HES1, HIC1, HOPX, HOXB2, HPSE2, HSPA1A, HSPA9, HTRA3, ID4, IFITM2, IGFBP3, JAM2, KISS1, KLC4, LGR5, LMX1A, LRRC2, MAL, MAPT, MGMT, MLH1, MSX1, MYOD1, NDRG4, NR0B2, NRIP3, OAF, PCDH10, PDX1, PITX2, PLA2G2A, PLAAT4, POLK, POMC, PPP1R42, PRDM6, PRKAA2, PTGER4, RAB21, RAI2, RARB, RASGRF1, RASSF1, RELN, RET, RETREG1, RIMS2, RNF220, RUBCNL, RUNX3, SFRP1, SFRP2, SHISA3, SLC22A11, SLFN11, SLIT2, SOCS1, SOX1, SPARC, ST6GALNAC5, STAC2, SUMF2, SYK, SYNPO2, TAF4, TAGLN, TBX5, TFAP2E, TMEM150B, TMEM176A, TMEM88, TMIE, TNFRSF10C, TNPO3, TOGARAM1, TP53, TSHZ3, UCHL1, UNC5A, UNC5C, UNC5D, WIF1, WNT5A, ZEB1, ZNF177, ZNF331

Column: mmc1.docx-9-Markers
Genes (86): ACOX2, ADAMTS5, AIFM3, ALX4, ANAPC1, APAF1, APC, APC2, APCDD1, ARHGDIB, BARHL2, BCL2, BCL2L11, BMP2, CD109, CDKN2B, CDO1, CEP250, CHFR, CHST10, DLX1, DOT1L, ERCC1, ESRRG, EVL, FGD1, FGR, FIGN, FLNC, FOXG1, FZD8, GAS7, GFRA1, HES1, HOXB2, HSPA1A, HSPA9, ID4, KLC4, LGR5, LRRC2, MAL, MAPT, MGMT, MLH1, MSX1, NDRG4, NEUROG1, NR0B2, PCDH10, PDX1, PITX2, PLA2G2A, PLAAT4, POLK, PTGER4, RAI2, RASGRF1, RASSF1, RET, RETREG1, RIMS2, RUBCNL, RUNX3, SFRP1, SFRP2, SLC22A11, SOCS1, SOX1, SPARC, STAC2, SYNPO2, TAF4, TAGLN, TBX5, TMIE, TNPO3, TOGARAM1, TP53, TSHZ3, UCHL1, UNC5C, UNC5D, WNT5A, ZEB1, ZNF177

Column: mmc1.docx-10-Gene_methylaiton_marker
Genes (36): ACOX2, AIFM3, CDO1, CEP250, DLX1, DOT1L, ESRRG, EVL, FGD1, FIGN, FOXG1, FZD8, HES1, HOXB2, HSPA1A, ID4, LRRC2, MSX1, NDRG4, NR0B2, PCDH10, PITX2, PLA2G2A, PLAAT4, POLK, RAI2, RETREG1, RIMS2, RUBCNL, SLC22A11, SOX1, SPARC, TAF4, TOGARAM1, UCHL1, WNT5A

Column: mmc1.docx-11-Markers
Genes (44): ACOX2, AIFM3, APC, CEP250, CHFR, DLX1, DOT1L, ESRRG, EVL, FGD1, FIGN, FOXG1, FZD8, GFRA1, HES1, HOXB2, HSPA1A, ID4, LGR5, LRRC2, MGMT, MLH1, MSX1, NDRG4, NR0B2, PCDH10, PITX2, PLA2G2A, PLAAT4, POLK, RAI2, RASSF1, RETREG1, RIMS2, RUBCNL, SFRP1, SFRP2, SLC22A11, SOX1, SPARC, TAF4, TOGARAM1, UCHL1, WNT5A

Column: mmc1.docx-12-Markers
Genes (26): APC, CDKN2A, CDO1, CDX2, CEP250, CHFR, EVL, FIGN, GFRA1, HES1, HSPA1A, ID4, IGFBP3, LGR5, MGMT, MLH1, PITX2, POLK, RAI2, RASSF1, RET, RIMS2, SFRP1, SPARC, TFAP2E, WNT5A

Column: mmc1.docx-13-Markers
Genes (21): APC, CDKN2A, CDX2, CEP250, CHFR, EVL, GFRA1, ID4, IGFBP3, MGMT, MLH1, PITX2, POLK, RAI2, RASSF1, RET, RIMS2, SFRP1, SFRP2, TFAP2E, WNT5A

Column: mmc1.docx-14-Markers
Genes (11): APC, CDKN2A, CHFR, GFRA1, IGFBP3, MGMT, MLH1, RASSF1, RET, SFRP1, TFAP2E
